Gene lists read by software from the paper's tables and supplementary files (Rummagene). Names were converted to human gene symbols, whatever the organism studied; row order is not kept.

Genes (11): B3GAT1, CD274, CD34, CD4, CD8A, KDR, NCAM1, PECAM1, TBX21, TIA1, VEGFA
Column: 277_2021_Article_4467.nxml--Antibody
Caption: available in 39/41 cases. A second bone marrow biopsy, which was obtained before the **2**  Antibodies applied and cut-off scoresCereblonCD3CD4CD8CD20CD31CD34CD56CD57E-cadherinFoxP3Granzyme BNestinPD1PDL1T-betTIA1VEGFVEGFR2

Paper: PMC8043896
